Paper: PMC11520232
Gene lists read by software from the paper's tables and supplementary files (Rummagene). Names were converted to human gene symbols, whatever the organism studied; row order is not kept.

Column: btae120_supplementary_data.pdf-28-Unnamed_2
Genes (6): EPHA5, LATS2, MAP3K1, TP53, TSC2, XPO1

Column: btae120_supplementary_data.pdf-28-GL
Genes (8): ALOX12B, EPHA5, LATS2, MAP3K1, NOTCH1, TP53, TSC2, XPO1
